Paper: PMC5005364
Gene lists read by software from the paper's tables and supplementary files (Rummagene). Names were converted to human gene symbols, whatever the organism studied; row order is not kept.

Column: main.nxml--Gene_name
Caption: proteins were downregulated by pretreatment with Rb1 in Aβ-treated SH-SY5Y cells (Fig. 2B and **Table 1**)  List of proteins altered with a >1.5-fold change in three independent replicatesHIST1H1DHSPA6LONP1ATICNUDT21TPM2DSTNTOMM40HIST1H1EHIST1H1CBCKDKRPL29CAP1GRSF1GALK1SCCPDHPSMC3ABCE1IQGAP1PEPDNDUFA9ATAD1CAPZBAARS2CARHSP1SRSF3STOML2SNRPD1DDX18NUDCIGF2BP1RPS23SF1IMPDH2TEX10SRP14FEN1SYNCRIPHSD17B11
Genes (39): AARS2, ABCE1, ATAD1, ATIC, BCKDK, CAP1, CAPZB, CARHSP1, DDX18, DSTN, FEN1, GALK1, GRSF1, H1-2, H1-3, H1-4, HSD17B11, HSPA6, IGF2BP1, IMPDH2, IQGAP1, LONP1, NDUFA9, NUDC, NUDT21, PEPD, PSMC3, RPL29, RPS23, SCCPDH, SF1, SNRPD1, SRP14, SRSF3, STOML2, SYNCRIP, TEX10, TOMM40, TPM2

Column: mmc3.docx-0-Gene_name
Genes (11): CAP1, CAPZB, DSTN, H1-2, H1-3, H1-4, LONP1, NUDC, SF1, SNRPD1, TOMM40

Column: mmc2.docx-0-Gene_name
Genes (23): AARS2, BCKDK, CAP1, CAPZB, DSTN, H1-2, H1-3, H1-4, IGF2BP1, IQGAP1, LONP1, NDUFA9, NUDC, NUDT21, RPL29, RPS23, SF1, SNRPD1, STOML2, SYNCRIP, TEX10, TOMM40, TPM2
